Paper: PMC2733838
Source: Rummagene, which extracts columns of genes from supplementary tables. Genes are given as human symbols even where the study used another organism, and not in the table's order.

Column: v1.xml-Table_II-Abbreviation
Genes (7): RELN, NRG1, PRODH, DAO, COMT, RGS4, DTNBP1

Column: v1.xml-Table_III-Abbreviation
Genes (22): ADORA2A, RELN, SHOX2, GAD2, MBP, ARHGEF9, GABRA5, DLX1, GABBR1, DRD1, DRD2, GRIA1, GRIA2, APOD, RGS4, GFAP, SYN2, PLP1, GABRA1, NPAS1, MAL, CPLX2
